Paper: PMC7094752
Gene lists read by software from the paper's tables and supplementary files (Rummagene). Names were converted to human gene symbols, whatever the organism studied; row order is not kept.

Column: Table_2.DOCX-0-Gene_symbol
Caption: and normal patients were identified. Fourteen genes were down-regulated, and 15 genes were up-regulated (**Table S2**)  The DEmRNAs of GSE12654  Click here for additional data file
Genes (26): FBXL4, CYP19A1, TRHR, ELP4, THOC5, TNFRSF17, ZFR, OR1E1, OLFM4, AURKA, GPR4, FYB1, FRMPD4, ABCC2, PDE5A, ZKSCAN8, ANGPT1, ITK, ETV6, FLT3, TNPO2, NKTR, DKK1, WIPF1, SLC14A1, LECT2
